Paper: PMC7142216
Gene lists read by software from the paper's tables and supplementary files (Rummagene). Names were converted to human gene symbols, whatever the organism studied; row order is not kept.

Column: Table_4.XLSX-Sheet1-Genes; fbioe-08-00268.nxml--Genes
Caption: one literature (Table 3). In addition, we investigated the functions of the seven genes (**Supplementary Table S4**)  The functions of the seven pan-cancer survival-related genes  Click here for additional data file
Genes (7): BTBD2, API5, PTAR1, ZRANB1, SLK, VPS37A, EIF2B1

Column: Table_3.XLSX-BLCA-Genes
Caption: used the prognostic biomarker genes to perform functional enrichment analysis of GO and KEGG (**Supplementary Table S3**)  The enriched functions and pathways of each cancer  Click here for additional data file
Genes (8): MCMBP, LEMD3, HSPBP1, AURKB, UBP1, RP9, NCBP1, ARL6IP5

Column: Table_3.XLSX-BRCA-Genes
Genes (9): NKTR, ARPC3, SRP68, NDUFA3, LIMS1, DDIT4, DPY19L4, MAF1, OCIAD1

Column: Table_3.XLSX-CESC-Genes
Genes (6): SUN1, MYO9B, EIF3B, HNRNPA2B1, PGAM5, SSH1

Column: Table_3.XLSX-COAD-Genes
Genes (9): YTHDF1, ATG101, USP1, USP8, JKAMP, TAF10, SRP72, BRIX1, VPS37A

Column: Table_3.XLSX-HNSC-Genes
Genes (8): GTPBP4, PTCD3, NUDT5, PTER, STEAP2, FAM168A, DAGLA, DNAJA3

Column: Table_3.XLSX-KIRC-Genes
Genes (7): RPS6KA4, PRKD3, TSFM, CEPT1, BPTF, SPIRE1, IMPA1

Column: Table_3.XLSX-KIRP-Genes
Genes (5): EPRS1, SYMPK, PCSK7, TBC1D17, DAPK3

Column: Table_3.XLSX-LGG-Genes
Genes (8): PIGO, FDXR, BRD8, VPS4B, MIOS, TSPAN13, CITED2, MON2

Column: Table_3.XLSX-LIHC-Genes
Genes (9): KCNK1, BCL2L1, KCNN4, MYD88, DCTD, BUB1, ACVRL1, THY1, LOXL2

Column: Table_3.XLSX-LUAD-Genes
Genes (7): FGFR3, NAGPA, ARHGAP44, BTBD2, SLC39A1, PUM1, SLC6A4

Column: Table_3.XLSX-LUSC-Genes
Genes (6): CHORDC1, PLCD3, HSF2, BCLAF1, CREBZF, PCGF6

Column: Table_3.XLSX-SARC-Genes
Genes (8): CHMP7, NCAM2, MRPL17, PBX1, VPS37A, RAD17, ARHGEF10, BMP1

Column: Table_3.XLSX-STAD-Genes
Genes (8): GNAI2, UGP2, ANK3, USP37, MARCKS, NEDD4, TAF1C, PRKAA1

Column: Table_2.XLSX-BLCA-Gene
Caption: The survival-related gene list of each cancer is shown in **Supplementary Table S2**  The survival-related gene list of each cancer  Click here for additional data file
Genes (363): FIZ1, LAMC1, EHD2, DPP7, TPST1, LY75-CD302, FLVCR1, MRGBP, AP2A1, TP53, MN1, POLR2F, NCBP1, STAT5A, REEP1, PEAK1, LGALSL, EI24, ERCC3, AHNAK, PBLD, COMMD5, TMEM214, ARID3B, BAMBI, GNB1L, RAB11FIP5, RIOK3, ABRAXAS2, ZNF512B, KBTBD2, PPP1CB, LLGL1, ACTR1A, BICC1, ERMAP, SLC38A6, PTGR3, RIC8A, AREL1, USP34, MTPAP, FKRP, TOR3A, MCPH1, AGAP3, FAM107B, PREB, KCNC3, ANXA7, ADRB1, ITGB1, STAMBP, SMPD4, CSTF2T, PPP4R3B, DSEL, MCMBP, FAM193B, MAPK3, SCARB1, PPP2R2D, OAF, SUMO1, EIF2B1, FGFR2, ZNF3, LRRC8B, DVL3, PALD1, GABPA, ARL6IP5, ETNK1, FCGRT, BLCAP, COL27A1, ARHGAP21, HSPBP1, ATP6V0A1, PHF23, DUSP12, IL11, ACTL10, CYRIB, KIAA1217, ZNF444, VLDLR, PABPC4L, GLTP, AGPAT5, PCMT1, CBL, SLK, TCHP, PLBD2, HAUS5, CIC, SYCP2, ZNF212, TRIM44, RP9, FASTKD5, MAN1A1, CENPA, RASSF8, ERC1, HACD2, SSH1, DNM2, CARM1, FBXO46, PPIL1, ABHD11, CYTH1, HELZ2, PPIL2, BLOC1S2, TMEM143, KDELR1, TMEM43, NUP98, GNAZ, ERGIC1, WBP1L, PRKRA, KLHDC3, CTNNB1, YIPF4, SLC25A1, TSPAN14, STOX2, FOSL2, CYB561, MASTL, ZWINT, KMT5C, LMBR1L, ZNF280B, SLC39A1, RRAS, EXOG, ZNF398, HELLS, TMEM254, MIER1, PDZD8, TAPBP, TECR, AURKB, WAC, ALG3, VASP, PLCD1, TFAM, ADPGK, MYH14, PPP2R2C, CYTH2, DYRK2, EMP3, KLF7, MICU1, VGLL4, ABCF3, NOL9, NCKAP5L, IFNAR1, TAF4, TOM1, LOXL2, VTI1A, DESI2, VDAC2, DNAJC9, ZBTB46, IMMT, TBC1D17, ZNF521, ZDHHC17, TGFBR3, DMWD, EFEMP1, MGAT5, SEMA4G, ABI2, SCAF4, KANK2, COMMD6, BICD1, TRIM66, ATE1, RPP30, SCD, PLPBP, SSR3, UBP1, IGF1R, ARHGAP12, ATM, DHX35, GABARAPL1, GRID1, GALNT2, RUVBL2, LRRC20, EPS15L1, ANXA11, XYLB, SMARCB1, CCDC85A, CACUL1, ARFRP1, ZNF441, SVIL, LY6E, ABCC5, CLIC1, RUSC1, RC3H2, VEZF1, LPIN1, AP2M1, SNRNP70, ADD3, NPLOC4, FDFT1, MPZL1, PLEKHM1, AGO2, SFXN4, PCLAF, ZNF74, VASH1, BRF2, HACD3, SFXN2, PPM1L, API5, ARFGAP1, ERLIN1, ADAM9, TMEM135, ABL2, LEMD3, ZCCHC14, SMNDC1, ZKSCAN1, SLC25A40, ZCCHC24, EIF4EBP2, DCTN2, ABLIM1, UNC5B, OGFR, POGLUT3, ASB1, ATF5, DDTL, PDIA6, PLSCR4, GART, IFIT3, PLEKHA1, FRA10AC1, SUFU, NUDT5, ZNF580, SNAP29, SLC25A11, LASP1, DNAJC5, PCGF5, CKAP4, PRMT1, CCSER2, STRIP1, CHEK2, ZNF101, POFUT1, DIDO1, CPEB3, HSPB1, FGFRL1, MCM10, TRAPPC3, PTAR1, KIF20B, RFC2, NRBP1, FBXL16, TM9SF3, ANKFY1, SRMS, TCTN1, USP54, BCAS1, SLC12A4, NUP210, ZEB1, BOD1L1, GLYR1, SHOC2, DGCR2, PDLIM1, MAP3K11, FOXN3, RAB10, RPIA, NUCB1, NUDCD3, CDK2AP1, INSIG1, CLSTN3, CTDSP2, IDE, MMAB, ATG16L1, LPXN, PHF3, ACTN4, PLXNA2, RAB11FIP2, SH3PXD2A, RAD9A, IGF2R, GRHL1, BAG3, SRGAP1, DNAJC27, ZNF217, NCOR2, CRKL, PEX26, SLC25A16, SEMA4C, PLEKHG2, ZRANB1, PDSS1, SEPHS1, IWS1, TCEA2, SERPINE1, TUBGCP2, PPIE, OXSR1, MAP4K4, SENP2, MICB, USP28, IQGAP1, PTEN, SEC11A, SMC6, SELENOI, EXOC6, UBE2D1, IL1R1, ZNF865, ARHGEF2, RNF40, USP22, PAFAH1B1, PPP6C

Column: Table_2.XLSX-BRCA-Gene
Caption: The survival-related gene list of each cancer is shown in **Supplementary Table S2**  The survival-related gene list of each cancer  Click here for additional data file
Genes (104): MRPL3, JRK, RBM6, CACNB4, DPYSL2, GOLT1A, DPY19L4, RPS27L, GNAI2, DNAJC7, GALNT15, MOB1B, NRBP2, RASSF1, ANAPC13, PLXNB1, FBXO22, SLC25A10, SRP14, GTF3A, TM9SF3, ZFAT, MRPL43, MYD88, ITGAV, COPG1, NACA, UBAC2, QRICH1, WNT5A, LYN, RHOH, HNMT, SRPRB, ZNF276, DNM3, NUDT16, PNISR, OCIAD1, CPAP, KIF15, PLA2G4A, NDUFA3, ABHD14A-ACY1, ZC2HC1A, COX5A, NUCB2, PDE4B, RAB7A, DDIT4, SLC9A8, OLA1, ABL1, TRIO, CS, LIMS1, IL1A, RAD54L2, NKTR, ILK, VOPP1, SRP68, RGS16, ARPC3, PRPF19, C1QBP, RORA, RFX2, UQCRC1, NEFL, PPP3CC, CNBP, IP6K1, CDCA7, TNFRSF10D, TMEM50A, TMEM138, AGPS, DCAF1, RPN1, RNF7, DENND4B, GRINA, ATP5MC3, ANKRD11, TCHP, MESD, MBD4, COL7A1, CELSR3, MARCKS, TEF, SBF1, TMOD1, SNAI2, IDE, ADCY8, NR4A2, OTULIN, MAF1, PPP1R7, SULT2B1, HABP4, RPL14

Column: Table_2.XLSX-CESC-gene
Caption: The survival-related gene list of each cancer is shown in **Supplementary Table S2**  The survival-related gene list of each cancer  Click here for additional data file
Genes (139): MYH9, PGAM5, SLC35E3, UBE2G2, COX19, RELA, ADI1, MON1B, DNAJC14, PRKACB, OASL, AUNIP, DNAJC6, EIF2AK1, ANO8, TFAP4, PITPNM2, PLEC, OST4, LTBR, ANAPC16, NAT10, DOCK10, RAB5B, RNF41, AFF4, EMP1, TBKBP1, SSH1, MYO9B, LRRC37A3, MRM2, TMED2, MYOF, PRR15, TENT5A, EREG, ORMDL2, COPS7A, ATP2A2, ZBTB22, CYTH1, RNF216, MAP3K8, ITM2B, RPL27, ZNF765, UBC, COPS4, PBX2, HNRNPDL, CCNT1, HEXIM1, ARF3, PRRC1, DPYSL5, TJAP1, EIF2B1, BMAL2, PPIG, BCL10, PXMP2, FSTL4, CCNI, DDX51, SLC39A7, MMUT, ATP6V0A2, CYP1B1, CHFR, SYVN1, RNF144A, TFEB, CAB39, PCBD1, NAV3, ZNF875, E2F6, PARPBP, SOX11, GRB10, EPHA4, ABT1, TEX14, P4HA2, COQ5, SH3PXD2A, DAGLB, MLEC, UBE2K, HOOK2, RBAK-RBAKDN, NEMP1, DDX56, KRR1, MAP7D1, TNFRSF1A, AEBP2, SNRNP27, CNPY2, C1GALT1, NOD1, SUN1, FIGNL1, RCHY1, COIL, ANKLE2, KYAT3, PEDS1, INPPL1, SAR1A, RPS10, MYL6, ATN1, ZRANB1, HIP1R, ABCB6, NOP2, HSP90B1, TMEM106B, LEMD2, GYS1, TULP3, SCNN1A, HNRNPA2B1, MLF2, EIF3B, ALDH1L2, MTX2, PNPT1, SCFD2, KCTD10, MPV17, MRPS18B, PLAG1, NFYB, VPS37B, IRGQ, BRD2

Column: Table_2.XLSX-COAD-Gene
Caption: The survival-related gene list of each cancer is shown in **Supplementary Table S2**  The survival-related gene list of each cancer  Click here for additional data file
Genes (234): ACCS, RAB11A, UBE3A, FURIN, HNRNPK, ZNF354B, FGD4, ARCN1, USH1C, DSG2, CSTF3, CNOT7, SLCO4A1, WRN, DDB2, RAMAC, THUMPD3, ECT2, TRIM35, SCN8A, FMNL3, PGM3, EIF4G2, SLC2A14, TMED4, EIF3J, EXOSC10, USP19, USP1, METTL14, TAF10, NPTN, EIF2B1, FBXL19, ARPP19, PA2G4, SLC48A1, DET1, GOLM2, FBRSL1, CWC22, INO80E, ARHGEF10, IREB2, MCRS1, DNTTIP1, COPS2, NEIL2, ARPIN-AP3S2, CLPX, ERLIN2, ASAH1, SECISBP2L, USP8, UBXN8, VPS37A, IQGAP1, MLF2, STXBP3, LTBR, TMOD3, BRF2, DLL4, PLS1, NR4A1, ZNF146, SMAD2, HIBCH, MRPL50, ILK, TPRN, PRKAA1, AGPAT5, KMT2D, PDIA3, CD9, NSMCE1, CHST14, BRIX1, EIF3M, SCAP, PTPN2, SORD, MCTP2, UACA, RBPMS2, SLC35C1, FBXO25, LARP4, TM2D3, ENTPD4, KDM2B, CALML4, ZNF430, ERBB2, HOMER2, ALDH3B1, SRP72, CDCA2, HOOK1, CCPG1, MNS1, ABCB9, SARAF, ANKMY2, EIF5, BTBD1, HERC1, ZNF644, NIPA2, HTATIP2, PNPLA2, HSP90B1, MORF4L1, SEC11A, TRPM7, TSPAN9, NT5C3A, MIOS, AEN, PPP4C, PSPH, YTHDF1, DDX51, BBS4, MAP2K1, DNAAF5, VEGFB, LDHA, PKP3, MTAP, DNAJA4, CEP57, RARA, DPYSL2, CLDN6, KCTD9, IGFBP4, AP3S2, TXNL1, KNL1, DNAJC17, PCM1, ANKLE2, PTDSS2, ORAI1, FDFT1, WEE1, CDIPT, CAPRIN1, TMEM219, POLG, TNS4, ABHD2, GJD3, HYCC1, NACA, MSL1, FAN1, MRPL46, XPO7, CCDC47, QPRT, ADAM10, KLF3, MAN2A2, COMMD9, EIF2AK4, NIPSNAP2, ZNF710, APH1B, TTC33, CD151, KRT8, CTDSPL2, CCT6A, BUB1B, ADHFE1, MFGE8, DENND4A, PEX5, RRAS2, TOM1L1, MTMR9, ANXA2, FUS, CCNDBP1, CACNB3, DPY19L1, TFCP2, IP6K1, IRF7, NUP98, CCDC25, LRRC42, MIER1, ARFRP1, CAPN15, ETV1, GOLGA8A, NAA40, ERLIN1, TMEM87A, B3GNT5, SLC17A5, API5, DIS3L, FBRS, BCL2, SEMA4B, GALK2, NOL12, PI4K2A, LRP11, SYNM, COPS7A, HIF1A, JKAMP, TMEM63A, KLHL7, BLM, TUSC3, ATG101, NUCB2, AAGAB, SCAMP2, TLNRD1, RABEP1, BTBD10, LFNG, SCARA3, PHKG2, RAB11FIP1, LGR4

Column: Table_2.XLSX-HNSC-Gene
Caption: The survival-related gene list of each cancer is shown in **Supplementary Table S2**  The survival-related gene list of each cancer  Click here for additional data file
Genes (40): ZBTB3, MAT2A, PEDS1, PTCD3, RSL1D1, IER2, EGR2, GTPBP4, DNAJA3, FAM168A, ACTR2, SYT7, WDR74, NAA15, TYW2, PAPOLG, ZSWIM1, PRPF18, TTC8, NUDT5, FNDC3A, STIP1, NCALD, KCMF1, RAD23A, DECR1, DAGLA, CSTF3, RSU1, INTS3, STEAP2, ETV3, DNER, ACADM, VANGL1, PTER, MINDY3, KIF5B, NAA16, TMEM67

Column: Table_2.XLSX-KIRC-Gene
Caption: The survival-related gene list of each cancer is shown in **Supplementary Table S2**  The survival-related gene list of each cancer  Click here for additional data file
Genes (377): FMNL3, NACC1, SRSF6, GAR1, ZRANB1, TRIQK, GPBP1, ADCK5, EXOSC10, ACOX1, TSFM, ACAD10, NUDCD1, GPALPP1, CISD1, TTC28, EREG, ARRB1, LYPLA1, PHF20L1, SINHCAF, SLC36A4, HMGA2, RAB28, KRABD5, PHF3, EHBP1, PHF2, TERF2, AKIRIN1, SIRT1, PRKDC, ORC5, KMT2A, MRPS22, MOSPD3, PSAT1, SLC66A3, G3BP2, QTGAL, PDE3A, TLK2, PTK2, ZFP37, PPIB, UBXN7, ZNF706, EID2, SSR1, MRPL4, UBE2D1, ESCO2, NDUFS2, TMEM131L, ZNF507, MYLIP, NUP42, PGP, IRF6, KIAA0040, RPS6KA4, CPNE3, PIGG, PBX3, EIF2A, VPS28, GGA3, TNRC6C, GRB2, COLGALT1, FBL, RNF2, CHST12, YKT6, DDX6, CALU, RB1, ACBD3, ZNF143, DPY19L4, AZIN1, ZNF253, LRRC20, ZNF286A, HERC2, STX12, CYGB, FOS, KLF10, LAMB1, MAP3K8, NECAP2, TDRD3, SLC35G1, RPS27L, FNBP1, SCRIB, ADAM10, SLC1A4, ALDH5A1, CALM2, PTBP3, THRB, MTX2, PRKD3, DLGAP1, SNX16, TJP1, PARP10, DISC1, MDM4, ICAM2, PPP1R16A, PCNX1, ATRN, VPS45, CYP1B1, SATB1, ALG8, CNOT7, ZMYM2, THEM6, CLDND1, CCDC117, MED19, BAALC, INO80, RIC1, SMIM29, GAPVD1, ATP6V1C1, CEPT1, KLF12, NUDT21, SRP68, SEC14L1, BCAS3, RBM6, ASAP1, LSM11, MEF2C, TYW2, LUC7L3, SPOP, AMZ2, MYB, RPN2, LIMK1, ARID4B, NACA2, PHACTR2, ZNF813, SLC25A32, CTNNAL1, RAB34, GDE1, SLAIN2, RAN, RPF2, EMP1, RNASEH2B, RNF38, HNRNPA1L2, DDX20, BTBD2, AKAP1, ENTREP3, CCNC, PPP1R12B, NPTX1, RHOU, PIP4P2, IGFBP5, NF1, URM1, BLM, UBR2, CRBN, ZC2HC1A, DUT, SCO1, MRPL17, PHF21A, RAB6A, ZNF766, LRRC14, PABPC1, TESK2, TMEM138, TMEM237, KCNJ2, UBR5, GLI4, AKT3, INTS2, PDRG1, HERPUD1, PKIA, VCPIP1, VPS13B, CAPN7, DNAJB12, TMEM94, TXNDC12, GIPC1, BORCS8, RASAL2, RSBN1L, LRRC40, PIP4K2C, CCNK, MAGI3, SIX4, RNF168, RAD51C, EXOC7, PRPF19, EED, LIMD2, TBC1D30, RBPMS2, RIPK2, SLC26A2, UPF2, HERC4, STARD7, ADCY8, MBNL2, HMGA1, LPP, SLC25A10, PARVA, MED13, INTS8, ASTE1, TAF2, ZNF441, STMN2, TPD52, MTCH2, HIF1AN, MRPS7, SPIRE1, GART, RFC3, CPSF6, NR2F1, DNM3, SSBP2, NPLOC4, MANBA, SUGT1, PPME1, FOXO1, PSRC1, ATAD1, EPG5, SQLE, CIBAR1, EP300, HAX1, LMBR1, SLC2A14, DKK3, EBAG9, METTL2A, MPLKIP, MYBL1, CHD6, SOCS3, PNRC1, NOL4, SGK3, TMEM165, APPL1, TOR2A, MYCBP, NUP85, ABRAXAS2, TRIM65, OST4, RPS6KB1, SLC38A10, FNDC3A, RFXAP, KIAA1586, MRS2, SIN3A, MRPL38, ATXN3, PANK3, ZNF100, ATAD2, DIS3, LIN9, VMP1, BICRAL, PTPN12, IMPA1, MAF1, KIT, CTNNB1, ABCA1, PAICS, RAB31, LMAN1, MCL1, IL18R1, WNT10B, DECR1, GNAS, ONECUT2, ZNF440, CXCL12, PRKCD, DCAF7, TMEM64, TUBB2B, ZNG1B, CKAP2, ELOF1, CCNDBP1, GCC2, RUNX1T1, MED15, NHLRC2, ZNF765, CHMP2B, UQCC2, PDE8B, PAFAH1B1, SMARCD2, COMMD5, DKK1, PSPH, SLC45A4, AGPS, WDR3, ADRA2A, ARFGEF1, ENY2, L3MBTL3, NAT9, HPS5, OTUD4, HSPA5, WDFY2, FOXRED1, CREBZF, UBE2D3, AGO4, VPS9D1, CAPZA1, UBR4, ADORA2B, NPM1, MSL2, PRKCH, LRRC37A3, GMPR2, ST6GALNAC3, GMPS, CALCOCO1, SLF2, KDM3B, LRRC1, SUPT7L, AAGAB, SYNCRIP, CHRAC1, BPTF, PHTF1, GRIN2D, OSR2, CSNK1D, FBXO32, LSM14A

Column: Table_2.XLSX-KIRP-Gene
Caption: The survival-related gene list of each cancer is shown in **Supplementary Table S2**  The survival-related gene list of each cancer  Click here for additional data file
Genes (430): H2AJ, MIPOL1, NAP1L1, TUBGCP6, MRPS30, SYT15, SLC5A6, RGS12, ATG14, KLHDC2, EIF3J, STRN3, DHTKD1, ZNG1A, STAMBP, ARB2A, ZC3H15, CKB, LENG9, ZNF410, NAXE, GTF3C3, RGS1, TMEM62, FNTB, CA2, RSL24D1, MYCBP, RAB6A, CUL3, CGGBP1, TRMT6, COPS2, RIPK2, NEK2, PTK2, ALPL, SLC2A9, FAM204A, PMAIP1, DMRT2, PHYH, LRPPRC, SOCS4, VRK1, ZNF165, STT3A, TBC1D17, SYMPK, PTGS2, ATP6V0E1, PALS1, PLEKHH1, FADS6, YARS2, INTS12, SLC47A1, BEND3, PAK1IP1, GUCA1B, SLC11A1, SFMBT2, NETO2, KCMF1, PRKD1, RABIF, EDNRA, PKNOX1, LRIT3, ANLN, PCBD1, THAP2, ERG28, APLNR, YTHDC2, RAB5B, COPZ1, FAM193B, DRG2, SLC37A1, MRI1, DZIP1, SEC62, BET1L, ZNF273, PABPC1, NKD2, NPHP3, SLC26A2, TEAD1, PRPF39, ELOVL4, EGFLAM, PTPN21, WARS2, ATP5MJ, SEL1L, FBXO34, DEPDC7, TEX10, C14orf119, SKIC8, FLVCR2, SLC52A1, SERPINA1, NEFM, ZNF519, IL2RA, CASP1, PHKG1, DYNC1LI1, FOXQ1, MCOLN3, CEP128, GREM1, NLRP12, UBE2G2, SLU7, ARHGEF19, OLAH, GLRX5, ZNF814, HACD1, CYP2R1, ZNF226, AGGF1, PWWP2A, EBAG9, TPI1, SFT2D3, LGALS3, TEDC1, NEK9, PCF11, RELN, SRD5A3, SACK1D, BRWD1, ANKRD10, SLC30A6, EYA4, ZNF621, REV3L, ZBTB12, AKR1E2, RBM23, TMEM116, DPY19L2, RAB18, MATCAP1, TRAPPC6B, GATA3, VPS8, NCEH1, NLRP14, TAS2R4, SEPSECS, RPS21, SYCE1L, CCDC34, DRICH1, RBM17, SRRM1, XRCC3, STX1B, RTKN2, TRMT61B, SEC23A, BIN1, SLC4A7, TAS2R10, RPL37A, LRRFIP2, DNTTIP2, KLHL7, HOXA3, POLR2K, GPN2, TRIOBP, RAD51D, MED6, ASB13, ZNF74, CRMP1, SLC18A2, GET1, ADIPOR1, HACD3, YY1, ADORA2B, TAF9, WDR55, DTD2, SPTBN5, CDKL2, ESR2, DAPK3, ZFYVE21, RHOU, NKTR, SRSF5, MCM3AP, LBR, SETD3, DCAF13, EXO1, BRMS1L, ASCL2, CCNB1, CLK4, PLEKHG3, AK1, KBTBD8, JTB, MAPK1IP1L, MARK3, ZNF362, SETD4, ABCE1, TAGLN3, ATRNL1, OGA, GATAD1, SCN11A, DLX5, ZBTB25, ASB8, CMSS1, DIPK1A, TCP1, ZBTB18, HBS1L, ZNF132, STON2, ABCD3, PRKRIP1, RRP8, BTG3, DDIT3, ZBTB1, PPP2R2A, CSTB, UPF3A, FDXACB1, SIX1, ESRRB, SIN3B, SLC34A2, MEI1, SLC25A32, SLK, TTC8, PRELID2, ZNF521, HMG20A, MTHFD2L, ZNF224, ZMAT2, EIF4ENIF1, ZNF440, ZNF780B, PPP1R36, NOVA1, RND1, RDH11, KBTBD11, ZNF839, CSTF1, CCDC9B, ZNF546, SVIP, TECPR1, RPUSD4, VDAC2, TMEM92, ALG8, THAP9, CEP44, GFRA1, NDUFV3, ACIN1, CCT8, NASP, CBS, CDK5RAP3, NXPH4, SNX6, FRMD4A, GALC, METTL27, ZNF334, MDM4, TSLIG2, PXMP4, COX7A2L, PCSK7, RANBP17, MSANTD2, ADRA2A, SMARCAL1, MYO3A, TUBB4A, LIN52, DOHH, ZNF525, ANGEL1, PNISR, GSC, PAPLN, FUT4, GPHN, CCT4, ENSA, RFC3, CHRNB1, ABCD2, SRP72, CDC123, TNNI1, FAM107B, ZNF69, WBP4, PIWIL4, NSMF, ZNF540, NAPEPLD, PTCHD4, REM1, TBC1D12, CCDC39, RIMS2, EPRS1, HSPBAP1, CDNF, API5, FBXO48, CWC27, COL5A3, DORIP1, GRIN3A, MSH5, EFR3B, AZIN2, C21orf58, WDR97, LPXN, PTGDR2, CEP57L1, ZNF502, PPP1R13B, TIRAP, NLRP11, ADAT2, SCAND3, TTC14, USPL1, RSRP1, PSEN1, CARF, LRRC10B, HNRNPA2B1, RNF222, REM2, MAN1C1, ETV7, RAB2B, BCL11B, LRRK2, NAA15, SLC7A2, TMEM214, KCNK13, LRAT, RNF8, HGFAC, UBQLNL, PKDCC, VTI1B, ABCD4, SUN1, PCNX1, ZC3H6, POMT2, SLC35F1, DIP2A, HPS5, SIPA1L1, SCMH1, ZNF512, GREB1L, RAB5IF, CA3, FOXA1, PLPPR4, EEIG1, TIMM9, PRKCE, MSANTD3, HOXC11, SLC8A3, SEPHS1, PRMT5, THAP1, COL5A1, ATP6V0B, ZNF169, WDHD1, SAPCD2, ZNF763, CSNK1G3, ALDH3B2, GLO1, APBB3, BTBD7, BAG5, RANBP1, ARID4A, CNDP2, ZNF429, SLIT2, MEMO1, CRYAA, WDR91, IARS1, ARCN1, GPATCH2L, SPRYD7, RNF207, AP4S1, PGP

Column: Table_2.XLSX-LGG-Gene
Caption: The survival-related gene list of each cancer is shown in **Supplementary Table S2**  The survival-related gene list of each cancer  Click here for additional data file
Genes (39): FDXR, GPR107, ADCY9, PPP6C, DAZAP1, LMNB2, NQO1, FN3KRP, ZNF79, BRD8, ENG, WDR7, RBM12B, CDR2L, PNPLA8, WASHC5, AP3D1, ZBTB34, COBLL1, TSPAN13, ACTG1, PBLD, PIGO, ZBTB6, TNRC18, STYXL1, RFC2, ABCB1, MON2, BTBD2, MIOS, CITED2, MBIP, NIP7, ZMIZ2, CTNNA1, VPS4B, TTYH3, OGFOD3

Column: Table_2.XLSX-LIHC-Gene
Caption: The survival-related gene list of each cancer is shown in **Supplementary Table S2**  The survival-related gene list of each cancer  Click here for additional data file
Genes (41): ABHD16A, TRAPPC11, BCL2L1, H2BC15, MFSD11, LOXL2, TOP3A, ZDHHC21, EMC10, SPRYD3, GASK1B, MTERF3, FEZ2, MYD88, TNFAIP8, GPRC5B, ULBP2, RPL7L1, CCDC86, MMADHC, KCNN4, DCTD, GLMP, LATS1, ANAPC1, BCL2L11, TMEM131L, DIP2B, TLL1, THY1, ZDHHC14, SPC24, CSRNP2, RNF43, KCNK1, ZDHHC11, BUB1, PNPO, ACVRL1, ZNF641, SELENOW

Column: Table_2.XLSX-LUAD-Gene
Caption: The survival-related gene list of each cancer is shown in **Supplementary Table S2**  The survival-related gene list of each cancer  Click here for additional data file
Genes (43): PEF1, SOX4, BTBD2, SLC39A1, DGCR8, LTBP3, NAGPA, GPC1, KCNJ12, ZFC3H1, NR2F1, SF3B3, SRSF6, FGFR3, DTX3, PEX26, TMEM200B, LRRK1, GAMT, MADD, EPDR1, CDK18, EEF1D, PTAR1, VPS37A, PTBP2, HABP4, LETMD1, GTSF1, ARHGAP44, ZMYM2, TSFM, PUM1, SLC6A4, PXDN, KIF5A, NRBP2, DDX39A, CDKN1C, GFPT2, FHIP1B, ACAA2, DDX11

Column: Table_2.XLSX-LUSC-Gene
Caption: The survival-related gene list of each cancer is shown in **Supplementary Table S2**  The survival-related gene list of each cancer  Click here for additional data file
Genes (56): SMTN, KIF20B, BCLAF1, INPP5A, CCDC28A, CLDN6, PYGO1, LCA5, TOR1AIP1, ZBTB24, PRXL2A, SLC35E2B, PDLIM1, ARRB1, HINT3, CELSR1, TMOD2, CREBZF, ZNF451, PLA2G4A, FYN, ITGA2, FBXO30, NEDD4, PARP16, SYCP2, TCTN3, XPNPEP1, CHORDC1, LZTS2, NUDT19, SLK, TTLL10, STX7, G6PC3, SMCHD1, NPTN, PCGF6, TNKS2, RGMA, CA12, PREX1, PLEKHM1, PRKCE, CYP2E1, EFCAB7, PHIP, INPP5K, BLTP3B, NPM3, EHD3, SUGP2, HSF2, HECTD2, EIF2B2, PLCD3

Column: Table_2.XLSX-SARC-Gene
Caption: The survival-related gene list of each cancer is shown in **Supplementary Table S2**  The survival-related gene list of each cancer  Click here for additional data file
Genes (90): SLC7A2, ACTR10, TRADD, MFHAS1, TNKS2, MGA, CHMP7, ST3GAL6, SRGN, ARID3A, ATP6V0D1, ZNF124, PHF10, THBD, CD93, TMEM101, CASP10, KANSL3, MANF, GPAT4, GOLGA8A, TLE1, TRIM33, MCFD2, PODXL2, FKBP1A, GRIK5, KLHDC8B, KAT6A, PLS1, DCTN1, STC1, STAC2, VPS37A, TNRC6C, MTERF1, HR, ZNF614, TNKS, PCGF5, RASGRP1, PPP3CC, TSLIG3B, RBPMS, SREK1IP1, BMP1, GPHN, FHIP2B, ZSWIM5, HECTD2, MRPL17, INSIG1, HEMK1, SENP6, ATOSA, ZNF706, TBX2, RPS23, SCD, HMBOX1, TMEM106B, RAB4A, RAD17, ARHGEF10, NCAM2, MAML1, MTUS1, BST2, PSD3, CTSB, CERT1, GPALPP1, PTAR1, STIMATE, UBE3A, ZFYVE16, ZIC2, GFPT1, TMEM135, RFX7, NUCB1, RPAP2, ASAH1, PBX1, DOK3, HERPUD1, RCN1, ADCY6, DMXL1, TTC1

Column: Table_2.XLSX-STAD-Gene
Caption: The survival-related gene list of each cancer is shown in **Supplementary Table S2**  The survival-related gene list of each cancer  Click here for additional data file
Genes (29): NEDD4, GNAI2, LANCL1, PRKAA1, DMRT3, MARCKS, AGO3, NFYC, TAF1C, HIPK3, HYCC2, SREBF1, SLC25A12, EEF1B2, GTF2A1, UBE3C, UGP2, SCGB1D1, MBTPS1, INO80D, EFCAB14, TCERG1, FAM117B, USP37, ANK3, RBM45, PUM1, RETREG2, GAA
